Paper: PMC6967404 (part 3 of 5)
Gene lists read by software from the paper's tables and supplementary files (Rummagene). Names were converted to human gene symbols, whatever the organism studied; row order is not kept.

Column: Table_2.xlsx-D56VSE17-Unnamed_1
Caption: genes were differentially expressed (Q < 0.01, fold change > 2) (Figure 1 and **Table S2**)  Click here for additional data file
Genes (2151): A2ML1, A4GALT, AAMDC, AANAT, AARS1, AARSD1, ABAT, ABCA12, ABCA3, ABCB6, ABCC1, ABCC4, ABCC5, ABCC8, ABCC9, ABCD2, ABCD4, ABCF2, ABCF3, ABCG5, ABHD17A, ABLIM1, ABLIM3, ABTB3, ACAA2, ACAD10, ACKR2, ACKR3, ACOT8, ACOX2, ACSBG2, ACSL4, ACSL5, ACSM4, ACSM5, ACTA1, ACVR2B, ACYP2, ADAM11, ADAM12, ADAM19, ADAM22, ADAM33, ADAMTS1, ADAMTS15, ADAMTS17, ADAMTS2, ADAMTS20, ADAMTS3, ADAMTS5, ADAMTS8, ADAMTSL2, ADAMTSL3, ADAMTSL5, ADCY2, ADCY5, ADCY8, ADD3, ADGRA1, ADGRA2, ADGRA3, ADGRG2, ADGRL3, ADI1, ADIPOR2, ADK, ADPRH, ADPRHL1, ADRA2C, ADRB2, ADRM1, ADSS1, AFAP1, AFAP1L1, AGBL1, AGL, AGMAT, AGPAT5, AGRN, AGTPBP1, AGTR1, AHCY, AHSA1, AHSG, AIMP2, AK1, AK8, AKAP9, AKR1D1, ALDH1A2, ALDH1L2, ALDH4A1, ALDH5A1, ALDH7A1, ALG6, ALKBH4, ALKBH5, ALPK1, ALPK3, AMER3, AMFR, AMOT, AMPD1, ANGPTL1, ANGPTL4, ANK1, ANK2, ANKH, ANKRD1, ANKRD10, ANKRD28, ANKRD50, ANKRD9, ANKS1B, ANOS1, ANTKMT, ANTXR1, AOX1, AP3M1, APBA2, APCDD1, APLNR, APOD, AQP3, AR, ARHGAP10, ARHGAP23, ARHGAP31, ARHGAP32, ARHGAP40, ARHGAP45, ARHGEF10, ARHGEF26, ARID2, ARID5B, ARIH2, ARK2C, ARL4A, ARL8B, ARMC3, ARPC1B, ASAP3, ASB1, ASB10, ASB11, ASB12, ASB13, ASB14, ASB15, ASB2, ASIC1, ASPM, ASTN2, ASXL3, ATAD5, ATF4, ATF7IP, ATG16L1, ATG2B, ATG9A, ATL1, ATL2, ATN1, ATP1A1, ATP1B4, ATP2A2, ATP2B2, ATP5MC2, ATP5PB, ATP6V0A2, ATP6V0B, ATP6V0C, ATP6V0D1, ATP6V1B2, ATP6V1C1, ATP6V1G1, ATP7A, ATP7B, ATP8A1, ATP8A2, ATP9A, AUTS2, AXIN2, B2M, B3GALNT2, B4GALNT3, B4GALT2, BAG3, BAHCC1, BANK1, BAZ2B, BCAN, BCAR1, BCAS1, BCAT1, BCHE, BCL11B, BCL2, BCL2L13, BCL9, BCLAF1, BCO1, BDH1, BDNF, BEAN1, BEST3, BICD1, BIRC7, BLCAP, BLMH, BLZF1, BMAL2, BMP5, BMPR1B, BNC2, BOC, BPGM, BRCA1, BRCA2, BRINP2, BTAF1, BTBD2, BTBD6, BTBD9, BZW2, C17orf58, C1QA, C1QC, C1QTNF2, C1QTNF4, C1S, C1orf198, C20orf96, C2CD2L, C2CD4C, C5, C7, C7orf25, C9orf72, CA10, CACNA1C, CACNA1D, CACNA1H, CACNA1S, CACNA2D2, CACNA2D3, CACNB2, CACNG1, CACNG4, CACNG5, CAD, CADM1, CADM3, CADPS2, CALCOCO2, CALCRL, CAMK2G, CAND2, CAP2, CAPS2, CAPZA1, CAPZA2, CARNMT1, CASP3, CASQ2, CASR, CBFA2T3, CBX2, CBX6, CC2D1B, CC2D2A, CCDC102B, CCDC124, CCDC186, CCDC198, CCDC25, CCDC80, CCDC83, CCDC88A, CCDC91, CCNC, CCND1, CCND3, CCNE1, CCNG1, CCNYL1, CCSAP, CCT5, CD274, CD38, CD3E, CD74, CD83, CD86, CD8A, CD99L2, CDC34, CDC42BPA, CDC42EP3, CDC73, CDCA4, CDH11, CDH15, CDH17, CDH20, CDH5, CDH7, CDK18, CDK6, CDKN1A, CDO1, CDON, CDR2, CEBPB, CELF5, CELSR1, CENPF, CENPK, CEP78, CERCAM, CERT1, CETP, CFAP107, CFAP36, CFAP97D1, CFLAR, CGN, CGNL1, CHAC1, CHAD, CHCHD2, CHDH, CHMP7, CHN1, CHODL, CHRM4, CHRNA1, CHRNA4, CHRNA9, CHRNB4, CHRND, CHRNG, CHST1, CHST10, CHUK, CHURC1, CIITA, CIRBP, CISD1, CISH, CKAP2, CKAP4, CKMT2, CLASP2, CLCN1, CLDN11, CLDN19, CLEC19A, CLIC5, CLIP4, CLMN, CLN6, CLOCK, CLSTN2, CLU, CMPK2, CMTM3, CNGA2, CNGA3, CNMD, CNN3, CNR1, CNST, CNTN3, CNTNAP1, COA8, COBLL1, COCH, COL11A1, COL12A1, COL13A1, COL14A1, COL15A1, COL19A1, COL1A2, COL20A1, COL22A1, COL24A1, COL25A1, COL28A1, COL4A5, COL4A6, COL5A1, COL5A2, COL6A1, COL6A2, COL9A1, COL9A2, COL9A3, COLEC12, COLQ, COMP, COMT, COMTD1, COPS3, COPS4, COPS5, COPS7A, COPS8, COQ10A, COQ10B, COQ9, CORIN, CORO2B, CORO6, COX10, COX14, COX6A1, COX7C, COXFA4L3, CPAMD8, CPAP, CPE, CPEB3, CPM, CPN1, CPNE9, CPQ, CPZ, CRABP2, CRB1, CREB3L1, CREB3L3, CREM, CRHR2, CRIPT, CRISPLD1, CRKL, CRTAC1, CRTAP, CRYAB, CRYL1, CSMD1, CSMD2, CSPG4, CSRNP1, CSRNP3, CSRP1, CSRP2, CSRP3, CTBP2, CTNNA1, CTNNB1, CTNND2, CTPS1, CTPS2, CTSB, CTSC, CTSH, CTSS, CTSZ, CTTNBP2, CUEDC2, CUL5, CWH43, CX3CL1, CXCL12, CXCL14, CXCR5, CYB5R2, CYBB, CYP17A1, CYP26B1, CYP27A1, CYP2U1, CYP7B1, CYP8B1, CYTH4, DAAM1, DAB2, DACH1, DACT1, DACT2, DAG1, DAGLB, DAP3, DAPK2, DBN1, DBX2, DCAF6, DCBLD2, DCHS1, DCLK3, DCLRE1A, DCN, DCTD, DCUN1D5, DCX, DDR2, DDX18, DDX4, DECR1, DENND1A, DENND1B, DENND2A, DENND4A, DEPDC7, DEPTOR, DES, DGAT2, DGKH, DGKZ, DGLUCY, DHRS3, DHRS7, DHRS9, DIPK1C, DISP3, DKK3, DLC1, DLEC1, DLG5, DLGAP2, DLGAP3, DLK1, DLK2, DMGDH, DMRT2, DNAJA1, DNAJA3, DNAJB12, DNAJB2, DNAJB4, DNAJB9, DNAJC1, DNAJC16, DNASE1L3, DNER, DNM1, DNPEP, DNTTIP1, DOCK2, DOCK3, DOK5, DOK6, DOP1B, DPEP1, DPF3, DPH5, DPP10, DPP6, DPP7, DPP8, DPP9, DPY19L3, DPYSL2, DPYSL4, DRD3, DTNA, DTX3L, DUS1L, DUSP22, DUSP26, DUSP29, DUSP3, DUSP8, DVL1, DYNC1I1, DYNLL2, DYNLRB2, DYRK3, DZIP1, E2F8, EBF2, EBF3, ECHDC3, ECPAS, ECRG4, EDIL3, EDNRA, EEF1A2, EEPD1, EFEMP1, EFNA2, EFNB1, EGFL6, EGFLAM, EGLN1, EI24, EIF1, EIF1B, EIF2AK3, EIF2B2, EIF4EBP1, EIF4G1, EIF4G2, EIF5, ELAVL4, ELFN1, ELP1, ELP3, EMC3, EMILIN3, EML4, EMP2, ENDOD1, ENOX1, ENPP6, ENTPD6, ENTREP1, ENTREP2, EPB41L1, EPB41L3, EPB41L5, EPDR1, EPGN, EPHA3, EPHA5, EPHA7, EPHB1, EPHB2, EPHB3, EPYC, ERAP1, ERBB3, ERC2, ESD, ESRRG, ETF1, ETFA, ETFDH, ETNK2, ETV1, EXO1, EXOSC1, EYA1, EYA2, EZH2, F8, FAAP100, FAM110B, FAM114A1, FAM114A2, FAM131B, FAM13B, FAM171A1, FAM184B, FAM20A, FANCL, FAP, FAR1, FARP1, FARSB, FASTK, FAT2, FAT3, FAT4, FBLN1, FBLN5, FBN1, FBN2, FBP1, FBP2, FBRSL1, FBXL13, FBXL15, FBXL2, FBXL4, FBXL7, FBXO22, FBXO30, FBXO31, FBXO32, FBXO40, FBXW11, FBXW4, FBXW5, FBXW7, FDFT1, FDPS, FEM1A, FERMT2, FEZ1, FGF12, FGF19, FGFR1, FGFR3, FGFR4, FGFRL1, FGL2, FHDC1, FHIP1B, FHL1, FHL3, FHOD1, FIBIN, FIGNL2, FITM2, FJX1, FKBP10, FKBP9, FLII, FLRT2, FLT4, FMN2, FMO3, FMO4, FMOD, FNBP1, FNBP1L, FNDC1, FNDC3B, FNDC5, FNIP1, FNIP2, FOCAD, FOXG1, FOXO6, FOXP2, FRAS1, FREM1, FREM2, FRMD3, FRMD4A, FRMD4B, FRMD5, FRMD6, FRMD7, FRMPD3, FRMPD4, FRZB, FSCN1, FSD2, FSHR, FSTL1, FSTL5, FUBP3, FUNDC2, FURIN, FYCO1, FZD4, FZD8, FZD9, G3BP1, GABARAPL2, GABBR2, GABRA1, GABRB2, GABRD, GABRP, GADL1, GALNT16, GALNT17, GANC, GAPDH, GAS2, GAS2L3, GATM, GBGT1, GCH1, GCN1, GDA, GDPD1, GDPD5, GEMIN2, GEMIN5, GFM1, GFRA1, GGA1, GGT7, GHDC, GHRL, GHSR, GIMD1, GIT1, GJA9, GJC2, GJD2, GLA, GLB1, GLDC, GLI2, GLI3, GLO1, GLRX, GLS, GM2A, GNA13, GNAI1, GNAL, GNAZ, GNB3, GNB5, GNMT, GNPAT, GOLGA3, GOT1, GOT2, GP1BB, GPC1, GPD2, GPI, GPM6B, GPR149, GPR155, GPR160, GPR162, GPR20, GPR39, GPR65, GPRC5C, GPS1, GPSM1, GPX7, GRAMD2A, GRAMD2B, GREB1L, GRHPR, GRIA1, GRID1, GRID2, GRIN2A, GRIP2, GRM4, GRM7, GSN, GTPBP3, GUCD1, GUCY1A1, GXYLT2, GYPC, H1-10, HADH, HAGH, HBEGF, HCCS, HCLS1, HDHD5, HEATR3, HECW1, HECW2, HELLS, HELZ2, HERC4, HEXIM1, HEY1, HFM1, HHIPL2, HIC1, HIF1AN, HIP1, HIPK2, HK1, HLA-DMA, HMCN1, HMGA2, HMGB2, HMGN2, HMMR, HOMER1, HOMER3, HOXA2, HOXA7, HOXD3, HOXD9, HPCAL4, HSD17B2, HSP90AA1, HSPA2, HSPA4, HSPA8, HSPA9, HSPB2, HSPH1, HTR1A, HTR1D, HTR2C, HUNK, IARS1, ICA1, ICE2, ID4, IDE, IDH3A, IFI30, IFIH1, IFNGR2, IFRD1, IFT172, IFT20, IFT57, IGDCC4, IGF1R, IGF2BP2, IGF2BP3, IGFBP2, IGFBP5, IGSF11, IK, IKZF1, IKZF5, IL10RA, IL13RA1, IL15, IL16, IL17D, IL17RD, IL1RAPL1, IL22RA1, IL2RB, IL2RG, ILDR2, ILRUN, IMMT, INAVA, ING3, ING5, INKA1, INKA2, INPP5B, INSC, INSIG1, INSYN1, IPO13, IQSEC1, IQSEC3, IRAG2, IRAK2, IRF1, IRF2BPL, IRF7, IRF8, IRS1, ISCU, ISM1, ISM2, ISYNA1, ITFG1, ITGA9, ITGB2, ITM2C, JADE1, JADE2, JADE3, JAG2, JAK3, JAKMIP1, JAM3, JARID2, JAZF1, JCAD, JCHAIN, JMJD1C, JMJD6, JPH1, JPH3, JUP, KANK1, KAT6B, KAZALD1, KBTBD12, KBTBD2, KBTBD4, KBTBD8, KCNC2, KCND3, KCNE4, KCNG1, KCNH2, KCNH6, KCNIP1, KCNIP4, KCNJ12, KCNJ3, KCNJ5, KCNK17, KCNK9, KCNN1, KCNS1, KCTD15, KCTD20, KDELR3, KDM7A, KERA, KGD4, KHDRBS1, KHDRBS2, KIAA0319L, KIAA0408, KIAA0586, KIAA1549, KIAA1549L, KIAA1958, KIF11, KIF15, KIF1A, KIF21A, KIF24, KIF25, KIRREL1, KIRREL3, KL, KLC4, KLF11, KLHDC1, KLHDC2, KLHDC4, KLHDC8A, KLHL21, KLHL22, KLHL31, KLHL34, KLHL38, KLHL4, KLHL6, KLHL8, KNTC1, KPNA1, KPNA5, KPNA6, KRT12, KRT19, KY, LACTBL1, LAMA2, LAMA4, LAMB1, LAMB4, LAMC1, LAPTM4B, LAPTM5, LARP1B, LATS1, LCORL, LCP1, LCP2, LCT, LDHD, LGALS2, LGALS3, LGALSL, LGI2, LGMN, LGR4, LHFPL2, LHFPL5, LHFPL6, LHX1, LIN52, LIN7A, LINGO1, LINGO3, LIPA, LITAF, LMNB2, LMOD2, LMTK1, LMTK2, LNPEP, LNX1, LONRF2, LONRF3, LOX, LOXL1, LOXL4, LPAR1, LPAR3, LPAR6, LPCAT3, LPP, LRCH1, LRIG1, LRIG3, LRP11, LRRC15, LRRC17, LRRC20, LRRC30, LRRC3B, LRRC58, LRRC7, LRRC71, LRRC75B, LRRK2, LRRN2, LRRTM4, LRTM2, LSAMP, LSMEM1, LTBP2, LUC7L3, LUM, LUZP1, LY96, LYPD1, LYPLA1, LZTS1, MACROH2A1, MACROH2A2, MAFA, MAGI1, MAGI3, MAL, MAML2, MAML3, MAN2A2, MAP2K3, MAP2K6, MAP3K14, MAP3K19, MAP4K4, MAP7, MAPK6, MAPKAPK3, MAPKAPK5, MAPRE3, MAPT, MARCHF5, MARCKS, MARCO, MARF1, MASP2, MAST2, MAT1A, MATN2, MATN4, MBD3, MBD4, MBNL1, MCAM, MCC, MCTS1, MDFI, MDGA1, MDGA2, MDH2, ME1, MED13L, MED20, MED9, MEGF10, MEMO1, METAP1, METTL16, METTL6, MEX3A, MEX3B, MFAP2, MFAP5, MFGE8, MFN2, MFNG, MGAT4B, MICALL1, MID1IP1, MIEF2, MIEN1, MIPEP, MITF, MKX, MLF1, MMD2, MMP16, MMP23B, MMP24, MON1A, MOSPD1, MOV10, MOXD1, MPEG1, MPI, MPZL2, MREG, MRPL10, MRPL14, MRPL18, MRPL2, MRPL34, MRPL57, MRPS26, MSC, MSH4, MSI1, MSRB1, MSS51, MTA1, MTA3, MTCL1, MTCL2, MTF1, MTFR1L, MTHFR, MTMR14, MTO1, MTSS1, MTSS2, MTURN, MUSK, MXRA5, MYBPC1, MYBPC3, MYBPH, MYC, MYF5, MYL1, MYL10, MYL2, MYL6, MYLK2, MYLK3, MYLK4, MYO10, MYO15A, MYO16, MYO18B, MYO1A, MYO1D, MYO1E, MYO1F, MYO1G, MYO6, MYO7A, MYO9A, MYOCD, MYOF, MYOG, MYOM3, MYOT, MYOZ1, MYOZ2, MYPN, NAAA, NAALADL2, NAMPT, NANS, NAPEPLD, NARF, NAV2, NAV3, NAXD, NCAM1, NCAM2, NCBP3, NCEH1, NCF2, NCF4, NCLN, NCOA4, NDC80, NDUFA6, NDUFA8, NDUFB1, NDUFB10, NDUFB3, NDUFB5, NDUFB9, NDUFS3, NDUFS7, NEBL, NEDD1, NEFL, NEGR1, NEK1, NEK11, NEK9, NEO1, NET1, NEXMIF, NF2, NFE2L2, NFKB2, NFKBIB, NHSL1, NIBAN1, NID1, NID2, NISCH, NKAIN4, NKD1, NLGN3, NLRC5, NME3, NMNAT1, NMRK2, NOA1, NOCT, NOS1, NOTCH1, NOVA1, NPEPL1, NPM1, NPM3, NPNT, NPR2, NPR3, NPRL2, NPTX2, NR2F1, NR2F2, NR4A3, NR5A2, NRCAM, NRDC, NRG1, NRG3, NRGN, NRP2, NRXN3, NSG1, NSG2, NT5C1A, NT5C2, NT5C3A, NT5C3B, NT5DC1, NTMT2, NTN3, NTNG1, NTRK2, NTRK3, NTSR1, NUB1, NUCKS1, NUDC, NUDT13, NUDT16L1, NUF2, NUMA1, NXPH2, OARD1, OBSCN, OCRL, ODF2, OGDH, OGN, OIT3, OLFM1, OLFML2A, OLFML2B, OLFML3, OMD, OPCML, OPHN1, OPN4, OPTC, OPTN, OSBPL5, OSGIN1, OSR1, OSTC, OTUD3, P2RY14, P2RY2, P3H1, P3H2, P3H4, PACRG, PAG1, PAK1, PAK5, PALM, PALM2AKAP2, PALMD, PANK1, PAPLN, PAPPA, PAQR7, PARD3, PARK7, PATZ1, PAX9, PCDH10, PCDH12, PCDH17, PCDH18, PCDH19, PCDH7, PCDHGC3, PCGF3, PCMTD2, PCOLCE2, PCSK1, PCSK6, PDCD4, PDE1A, PDE4B, PDE5A, PDE6H, PDE8B, PDGFD, PDIA5, PDK4, PDLIM4, PDLIM5, PDLIM7, PDP1, PDRG1, PELI2, PELO, PEMT, PENK, PFKFB3, PFKFB4, PGAM1, PGM1, PGM2L1, PGP, PGR, PHACTR1, PHACTR2, PHEX, PHGDH, PHKA1, PHKA2, PHKB, PHKG1, PHLDB2, PHOSPHO1, PHYH, PI15, PIBF1, PID1, PIGF, PIGY, PIK3CG, PIK3R6, PIKFYVE, PIM3, PINK1, PITX2, PKHD1, PKM, PKP2, PLA1A, PLA2G12B, PLA2G15, PLA2G4A, PLA2G7, PLAG1, PLCB2, PLCD3, PLD4, PLD5, PLEKHG1, PLEKHH3, PLEKHM2, PLK4, PLOD2, PLP1, PLPP2, PLPP6, PLPP7, PLPPR3, PLS1, PLS3, PLSCR5, PLXNA1, PLXNA2, PLXNA4, PLXND1, PMEL, PMP22, PNISR, PNOC, PNPLA2, PODN, PODXL2, POF1B, POGLUT1, POGLUT2, POGZ, POLA1, POLR1A, POLR2B, POLR3A, POLR3E, POMGNT2, POMP, POPDC1, POPDC3, POU6F2, PP2D1, PPA1, PPDPF, PPDPFL, PPEF1, PPFIBP2, PPM1E, PPM1J, PPM1M, PPP1R1C, PPP1R27, PPP1R3A, PPP1R3C, PPP1R3D, PPP2R2C, PPP3CA, PPP4R2, PPTC7, PRAG1, PRDM11, PRDM4, PRDM5, PRDX3, PRELID3A, PRELP, PRICKLE2, PRIMA1, PRKAA2, PRKAB2, PRKAG3, PRKAR1B, PRKCH, PRKCI, PRKCQ, PRKG1, PRKG2, PRMT3, PRMT8, PRMT9, PROC, PROS1, PROSER1, PRPF6, PRPS2, PRRX1, PRSS12, PRUNE2, PSD2, PSMA3, PSMA7, PSMB1, PSMB4, PSMC5, PSMD1, PSMD2, PSMD3, PSMD4, PSMD6, PSMD7, PSME4, PSPH, PTAFR, PTCH2, PTDSS2, PTGER3, PTGFRN, PTGS1, PTH1R, PTK2B, PTK7, PTN, PTP4A1, PTP4A2, PTP4A3, PTPN13, PTPN21, PTPN22, PTPN7, PTPRB, PTPRC, PTPRD, PTPRF, PTPRG, PTPRQ, PTPRS, PTPRT, PXDN, PXDNL, PXK, PXMP4, QKI, RAB19, RAB26, RAB30, RAB33B, RAC2, RAD23A, RAD52, RAF1, RALA, RALGPS2, RAMP3, RANGAP1, RAPGEF2, RARB, RASD2, RASGEF1C, RASGRF2, RASSF5, RASSF7, RBBP5, RBFOX1, RBFOX3, RBM24, RBMS1, RBMS3, RBPMS2, RC3H2, RCAN1, RCN1, RCN2, RD3L, RECK, REG4, RELN, REM1, REPS2, RERG, RET, REXO2, RFLNB, RFNG, RFTN2, RGL1, RGMA, RGS1, RGS4, RGS5, RGS6, RGS7BP, RHAG, RHBDF1, RHEB, RHOBTB1, RHOBTB3, RHOJ, RHOQ, RHPN1, RIMBP2, RIMKLB, RMI1, RND3, RNF10, RNF122, RNF123, RNF139, RNF14, RNF144B, RNF168, RNF213, RNF217, RNF41, ROBO1, ROBO2, ROS1, RPGR, RPL24, RPL3, RPL3L, RPS27L, RPS28, RPS6KC1, RRAGC, RRAGD, RRM2B, RRP12, RSAD2, RTRAF, RUNX1, RUNX1T1, RXRA, RYR3, SACK1B, SACK1H, SAMD8, SAMHD1, SAP18, SAR1B, SARDH, SARM1, SASH3, SAT1, SATB1, SBDS, SBK1, SBK2, SCARB2, SCD5, SCG3, SCN4A, SCNN1A, SCRIB, SCRN1, SCRN3, SCYL3, SDK1, SDK2, SEC14L5, SEC61A2, SELE, SELENOM, SELENOO, SEMA3A, SEMA3B, SEMA3D, SEMA3F, SEMA5A, SEMA5B, SEMA6A, SERINC3, SERPINE2, SERTAD2, SERTAD4, SESN1, SESTD1, SETBP1, SETD7, SFRP1, SFRP2, SGCE, SGMS2, SGSM1, SH2B2, SH2D4B, SH3BGR, SH3BP1, SH3D19, SH3GL1, SH3GL3, SH3PXD2B, SH3RF3, SH3TC1, SHCBP1, SHISA2, SIAH2, SIDT1, SIKE1, SIMC1, SIPA1L2, SIX2, SKI, SKIC3, SLA, SLA2, SLC12A2, SLC15A2, SLC15A4, SLC16A1, SLC16A12, SLC16A14, SLC16A2, SLC22A16, SLC22A5, SLC24A3, SLC25A12, SLC25A21, SLC25A25, SLC25A28, SLC25A30, SLC25A34, SLC25A39, SLC25A4, SLC25A42, SLC25A48, SLC26A2, SLC26A5, SLC26A7, SLC2A12, SLC2A6, SLC35B1, SLC35F1, SLC35G1, SLC37A4, SLC38A12, SLC38A3, SLC38A4, SLC41A1, SLC4A10, SLC4A4, SLC4A7, SLC5A1, SLC60A2, SLC6A9, SLC7A1, SLC7A5, SLC9A2, SLC9D1, SLCO5A1, SLIT3, SLITRK2, SLITRK3, SLITRK5, SLITRK6, SLN, SMAD3, SMARCA1, SMC2, SMC3, SMCR8, SMG1, SMG6, SMIM12, SMIM5, SMPD2, SNAP29, SNAP47, SNCAIP, SNCB, SNED1, SNRPA1, SNX17, SNX24, SNX27, SNX3, SOAT1, SOD1, SOD2, SORBS2, SORCS2, SORT1, SOS1, SOS2, SOX10, SOX13, SOX18, SOX4, SOX8, SPAG16, SPARC, SPATA1, SPATA7, SPC25, SPECC1, SPI1, SPNS2, SPOCK3, SPON2, SPRED2, SPRING1, SPRY1, SPRY2, SPRYD7, SPTAN1, SPTBN1, SQSTM1, SRCIN1, SREBF1, SREBF2, SRGAP1, SRMS, SRPK2, SRPRA, SRPX2, SRR, SRSF5, SSBP2, SSTR2, SSX2IP, ST3GAL6, ST6GALNAC5, ST7, STARD13, STARD8, STAT1, STAT3, STAT4, STC2, STK17A, STK25, STK3, STK39, STK40, STMN3, STRA6, STRBP, STX19, STX1A, STXBP4, SUCLG1, SUCO, SUFU, SUGT1, SULF1, SYCP2, SYK, SYNJ2, SYNM, SYNPO, SYNPR, SYT1, SYT11, SYT13, SYT14, SYT6, TAF5L, TAFA5, TALDO1, TAP1, TAP2, TAPBP, TAPBPL, TARS3, TAS1R3, TBC1D22B, TBC1D8B, TBCD, TBCE, TBX18, TBX3, TCEA2, TCF12, TCF7L2, TCFL5, TDRD9, TDRKH, TEAD1, TEAD4, TECPR2, TENT5B, TENT5C, TESK2, TFCP2L1, TGFBI, TGIF2, TGM4, THBD, THBS1, THBS2, THBS4, THOP1, THSD4, THSD7A, TIGAR, TIMM17A, TJP1, TLE5, TLK2, TMC1, TMC3, TMCC2, TMEFF2, TMEM108, TMEM123, TMEM129, TMEM132B, TMEM132C, TMEM132D, TMEM132E, TMEM164, TMEM183A, TMEM196, TMEM204, TMEM208, TMEM245, TMEM255A, TMEM259, TMEM26, TMEM263, TMEM41B, TMEM59, TMEM62, TMEM63A, TMEM65, TMEM9, TMOD1, TMOD2, TMOD3, TMOD4, TMTC1, TNFAIP2, TNFRSF11B, TNFRSF19, TNFRSF21, TNIP1, TNMD, TNNC1, TNNC2, TNNI1, TNNI2, TNNT3, TNPO3, TNR, TNRC18, TNRC6A, TNRC6C, TOB1, TOB2, TOLLIP, TOM1, TOM1L2, TOMM7, TOMM70, TOP1, TOP2B, TOR3A, TP53BP2, TP53I11, TPBG, TPH1, TPM2, TPMT, TPP2, TPPP, TPRA1, TPST1, TRAF2, TRAF6, TRAM2, TRAPPC11, TRAPPC3, TRIB2, TRIM2, TRIM36, TRIM45, TRIM63, TRIM71, TRPC6, TSC22D1, TSHR, TSHZ1, TSHZ2, TSLIG3A, TSN, TSPAN12, TSPAN13, TSPAN18, TSPAN4, TTC21B, TTC28, TTC7A, TTC9, TTL, TTYH2, TUB, TUBB, TUBB6, TWF2, TWIST1, TXNL1, TYRO3, U2SURP, UBAC1, UBAC2, UBE2A, UBE2D2, UBE2E2, UBE2G1, UBE2O, UBE2QL1, UBE3B, UBR1, UBR2, UBXN2A, UCKL1, UCP3, UGDH, UGP2, UHMK1, UHRF2, ULK1, UMAD1, UNC13B, UNC45B, UNC5A, UPB1, UPF1, UQCC1, UQCR10, UQCRQ, UROC1, USP1, USP13, USP14, USP2, USP24, USP25, USP35, USP4, USP53, USP6NL, UTS2R, UVRAG, VAMP1, VAPB, VASH2, VCAM1, VCAN, VCPIP1, VDAC1, VIP, VIT, VPS26A, VPS37A, VPS37C, VPS39, VPS72, VRTN, VSIG10, VSNL1, VSTM2B, VSTM2L, VSTM4, VWA1, VWC2L, VWCE, VWF, WDFY4, WDR41, WDR77, WDTC1, WFDC1, WFIKKN1, WHAMM, WIPI1, WLS, WNT2, WNT4, WNT5A, WWC1, WWC3, WWP1, XDH, XPOT, XPR1, YAP1, YES1, YIPF1, YIPF7, YME1L1, YWHAG, YWHAQ, YY1, ZBED4, ZBTB11, ZBTB46, ZC2HC1A, ZC3H12A, ZC3H7A, ZCCHC14, ZDHHC3, ZDHHC8, ZEB1, ZFAND6, ZFHX4, ZFP36L2, ZFPM2, ZFYVE1, ZMIZ1, ZMYND11, ZNF335, ZNF365, ZNF366, ZNF385B, ZNF395, ZNF423, ZNF503, ZNF516, ZNF804A, ZNFX1, ZZEF1
